Paper: PMC10868613
Gene lists read by software from the paper's tables and supplementary files (Rummagene). Names were converted to human gene symbols, whatever the organism studied; row order is not kept.

Column: mgen-10-1182-s001.pdf-6-E7
Genes (22): ATP5PF BAG6 C6orf47 CLIC1 ELSPBP1 F10 F11 F12 F2 F3 F5 F7 F8 F9 GPANK1 H1-0 HMX1 HSPB8 MSH5 PRB3 RLN2 WHR1
